Paper: PMC6890706 (part 3 of 5)
Source: Rummagene, which extracts columns of genes from supplementary tables. Genes are given as human symbols even where the study used another organism, and not in the table's order.

Column: 41467_2019_13329_MOESM6_ESM.xlsx-Supplementary_Data_3-Unnamed_167
Caption: to Cluster A and Cluster C separately (Bonferroni-corrected p value < 0.0001; Supplementary Data **3**)  Supplementary Data 3
Genes (9): NPY1R, SGCG, FST, CD163, COL1A2, SERPINE1, MRPS17, KCNS3, CETN3

Column: 41467_2019_13329_MOESM6_ESM.xlsx-Supplementary_Data_3-Unnamed_168
Caption: to Cluster A and Cluster C separately (Bonferroni-corrected p value < 0.0001; Supplementary Data **3**)  Supplementary Data 3
Genes (10): SLC6A8, SIAH2, KIF2C, C1R, NT5E, MRPS18B, CA7, CHAMP1, FXYD1, COL5A1

Column: 41467_2019_13329_MOESM6_ESM.xlsx-Supplementary_Data_3-Unnamed_169
Caption: to Cluster A and Cluster C separately (Bonferroni-corrected p value < 0.0001; Supplementary Data **3**)  Supplementary Data 3
Genes (10): CACNA1E, CHEK1, NTRK2, CORO1A, SLIT2, FBN1, SLC25A1, MRPS2, FZD8, KIF4A

Column: 41467_2019_13329_MOESM6_ESM.xlsx-Supplementary_Data_3-Unnamed_170
Caption: to Cluster A and Cluster C separately (Bonferroni-corrected p value < 0.0001; Supplementary Data **3**)  Supplementary Data 3
Genes (10): SLC2A1, KIF5C, FN1, SLIT3, CHEK2, TENM1, MRPS28, CAD, GEM, CORO1B

Column: 41467_2019_13329_MOESM6_ESM.xlsx-Supplementary_Data_3-Unnamed_171
Caption: to Cluster A and Cluster C separately (Bonferroni-corrected p value < 0.0001; Supplementary Data **3**)  Supplementary Data 3
Genes (10): CALR, SLC2A3, FXYD6, CORO1C, CHFR, KIFC2, MRPS30, SNAI2, GJA1, OGN

Column: 41467_2019_13329_MOESM6_ESM.xlsx-Supplementary_Data_3-Unnamed_172
Caption: to Cluster A and Cluster C separately (Bonferroni-corrected p value < 0.0001; Supplementary Data **3**)  Supplementary Data 3
Genes (10): KLHL7, SLC2A5, KGD4, CAPRIN1, CSF3R, SNTB1, GJC1, IGF1, OGT, CHMP1A

Column: 41467_2019_13329_MOESM6_ESM.xlsx-Supplementary_Data_3-Unnamed_173
Caption: to Cluster A and Cluster C separately (Bonferroni-corrected p value < 0.0001; Supplementary Data **3**)  Supplementary Data 3
Genes (10): SLC37A4, CAPZA1, SPARC, KLKB1, CSK, GNAI1, MRTO4, CHMP1B, NAP1L3, OLFML1

Column: 41467_2019_13329_MOESM6_ESM.xlsx-Supplementary_Data_3-Unnamed_174
Caption: to Cluster A and Cluster C separately (Bonferroni-corrected p value < 0.0001; Supplementary Data **3**)  Supplementary Data 3
Genes (10): CHMP2A, OLFML2B, CSPG4, SPOCK1, MSH2, GNB4, MRC1, KPNA2, SLC6A6, CARM1

Column: 41467_2019_13329_MOESM6_ESM.xlsx-Supplementary_Data_3-Unnamed_175
Caption: to Cluster A and Cluster C separately (Bonferroni-corrected p value < 0.0001; Supplementary Data **3**)  Supplementary Data 3
Genes (9): SPP1, CASK, MTF2, KRT8, QKI, OLFML3, GNG11, CHMP2B, SRPX

Column: 41467_2019_13329_MOESM6_ESM.xlsx-Supplementary_Data_3-Unnamed_176
Caption: to Cluster A and Cluster C separately (Bonferroni-corrected p value < 0.0001; Supplementary Data **3**)  Supplementary Data 3
Genes (10): MS4A4A, GOLIM4, CASP2, STBD1, L1TD1, CCN2, TAGLN, CHMP3, OMD, MTHFD2

Column: 41467_2019_13329_MOESM6_ESM.xlsx-Supplementary_Data_3-Unnamed_177
Caption: to Cluster A and Cluster C separately (Bonferroni-corrected p value < 0.0001; Supplementary Data **3**)  Supplementary Data 3
Genes (10): STC1, MYBL2, CASP3, GPC3, TFPI2, CHMP4A, LARP7, OSR2, CTHRC1, DCN

Column: 41467_2019_13329_MOESM6_ESM.xlsx-Supplementary_Data_3-Unnamed_178
Caption: to Cluster A and Cluster C separately (Bonferroni-corrected p value < 0.0001; Supplementary Data **3**)  Supplementary Data 3
Genes (10): TGFB1, CASP7, MYC, CTNNA2, LCK, CHMP4B, STC2, PAMR1, LOX, ADGRA2

Column: 41467_2019_13329_MOESM6_ESM.xlsx-Supplementary_Data_3-Unnamed_179
Caption: to Cluster A and Cluster C separately (Bonferroni-corrected p value < 0.0001; Supplementary Data **3**)  Supplementary Data 3
Genes (10): CHMP4C, CAST, SULT2B1, RECK, NAP1L1, CNMD, CTNNB1, GPR176, TGFBI, PCDH9

Column: 41467_2019_13329_MOESM6_ESM.xlsx-Supplementary_Data_3-Unnamed_180
Caption: to Cluster A and Cluster C separately (Bonferroni-corrected p value < 0.0001; Supplementary Data **3**)  Supplementary Data 3
Genes (10): TGFBR3, CBFA2T3, NASP, GPR3, TES, CTTN, LEFTY1, PCOLCE, CHMP5, ANK2

Column: 41467_2019_13329_MOESM6_ESM.xlsx-Supplementary_Data_3-Unnamed_181
Caption: to Cluster A and Cluster C separately (Bonferroni-corrected p value < 0.0001; Supplementary Data **3**)  Supplementary Data 3
Genes (10): CBFB, GPR87, TGFB3, TGM2, CHMP6, LGALS8, PCOLCE2, CUL3, LY96, NCAPD2

Column: 41467_2019_13329_MOESM6_ESM.xlsx-Supplementary_Data_3-Unnamed_182
Caption: to Cluster A and Cluster C separately (Bonferroni-corrected p value < 0.0001; Supplementary Data **3**)  Supplementary Data 3
Genes (10): CBX3, LGR4, CUZD1, NCAPH, CHMP7, ZFPM2, PDE4DIP, TGFBI, GPSM1, THBS1

Column: 41467_2019_13329_MOESM6_ESM.xlsx-Supplementary_Data_3-Unnamed_183
Caption: to Cluster A and Cluster C separately (Bonferroni-corrected p value < 0.0001; Supplementary Data **3**)  Supplementary Data 3
Genes (10): LIN28A, CIB1, TGM2, THBS2, PDGFD, CX3CL1, CSRP2, TAMALIN, CBX5, NCBP2

Column: 41467_2019_13329_MOESM6_ESM.xlsx-Supplementary_Data_3-Unnamed_184
Caption: to Cluster A and Cluster C separately (Bonferroni-corrected p value < 0.0001; Supplementary Data **3**)  Supplementary Data 3
Genes (9): NUCLEOLIN, KYAT1, EFEMP1, GSN, PDGFRA, CIT, CX3CR1, TIPARP, THY1

Column: 41467_2019_13329_MOESM6_ESM.xlsx-Supplementary_Data_3-Unnamed_185
Caption: to Cluster A and Cluster C separately (Bonferroni-corrected p value < 0.0001; Supplementary Data **3**)  Supplementary Data 3
Genes (10): PDGFRL, CKAP2, RARRES2, TKTL1, LRIG1, LARGE2, TIMP1, NDC80, CXADR, KYAT3

Column: 41467_2019_13329_MOESM6_ESM.xlsx-Supplementary_Data_3-Unnamed_186
Caption: to Cluster A and Cluster C separately (Bonferroni-corrected p value < 0.0001; Supplementary Data **3**)  Supplementary Data 3
Genes (9): LRP8, PDLIM3, NDUFA11, CKAP5, TMEM45A, PTPRC, TIMP3, CXCL1, GYPC

Column: 41467_2019_13329_MOESM6_ESM.xlsx-Supplementary_Data_3-Unnamed_187
Caption: to Cluster A and Cluster C separately (Bonferroni-corrected p value < 0.0001; Supplementary Data **3**)  Supplementary Data 3
Genes (10): TNFAIP3, PEG10, PLEKHO1, CCL23, CXCL10, LRRN1, TNC, CLASP1, NDUFA9, HAS2

Column: 41467_2019_13329_MOESM6_ESM.xlsx-Supplementary_Data_3-Unnamed_188
Caption: to Cluster A and Cluster C separately (Bonferroni-corrected p value < 0.0001; Supplementary Data **3**)  Supplementary Data 3
Genes (10): LSR, RGS2, CCL3, TPBG, PHLDA2, CLASP2, TNFAIP3, HDAC4, NDUFAB1, CXCL11

Column: 41467_2019_13329_MOESM6_ESM.xlsx-Supplementary_Data_3-Unnamed_189
Caption: to Cluster A and Cluster C separately (Bonferroni-corrected p value < 0.0001; Supplementary Data **3**)  Supplementary Data 3
Genes (10): TPD52, F13A1, NDUFB10, HEG1, CLIP1, LYPLA1, PID1, CCNA2, TNFRSF11B, CXCL12

Column: 41467_2019_13329_MOESM6_ESM.xlsx-Supplementary_Data_3-Unnamed_190
Caption: to Cluster A and Cluster C separately (Bonferroni-corrected p value < 0.0001; Supplementary Data **3**)  Supplementary Data 3
Genes (10): TNFRSF12A, HGFAC, JAM2, NDUFB7, PLA2G2A, TPI1, CLSPN, CCNB1, CXCL13, M6PR

Column: 41467_2019_13329_MOESM6_ESM.xlsx-Supplementary_Data_3-Unnamed_191
Caption: to Cluster A and Cluster C separately (Bonferroni-corrected p value < 0.0001; Supplementary Data **3**)  Supplementary Data 3
Genes (10): PLA2G4A, MAD2L2, CLTC, CXCL14, CHRDL1, NDUFB8, TPST2, HRAS, TPM1, CCNB2

Column: 41467_2019_13329_MOESM6_ESM.xlsx-Supplementary_Data_3-Unnamed_192
Caption: to Cluster A and Cluster C separately (Bonferroni-corrected p value < 0.0001; Supplementary Data **3**)  Supplementary Data 3
Genes (10): TPM2, UGP2, NDUFS2, CXCL16, CLTCL1, PLAGL1, TUBA1A, CCNC, HS3ST3A1, MAK16

Column: 41467_2019_13329_MOESM6_ESM.xlsx-Supplementary_Data_3-Unnamed_193
Caption: to Cluster A and Cluster C separately (Bonferroni-corrected p value < 0.0001; Supplementary Data **3**)  Supplementary Data 3
Genes (10): AP1S2, TPM4, CNOT1, NEK2, HSPB2, MAL2, PLBD1, CCND3, VEGFA, CXCL2

Column: 41467_2019_13329_MOESM6_ESM.xlsx-Supplementary_Data_3-Unnamed_194
Caption: to Cluster A and Cluster C separately (Bonferroni-corrected p value < 0.0001; Supplementary Data **3**)  Supplementary Data 3
Genes (10): CXCL3, MAN2A1, PLN, HSPG2, VCAM1, CCNE1, NHP2, MYLK, CNOT10, VHL

Column: 41467_2019_13329_MOESM6_ESM.xlsx-Supplementary_Data_3-Unnamed_195
Caption: to Cluster A and Cluster C separately (Bonferroni-corrected p value < 0.0001; Supplementary Data **3**)  Supplementary Data 3
Genes (10): HTRA1, VCAN, MAP7, CNOT2, CCNE2, CXCL5, DDR2, PLP1, VLDLR, NIP7

Column: 41467_2019_13329_MOESM6_ESM.xlsx-Supplementary_Data_3-Unnamed_196
Caption: to Cluster A and Cluster C separately (Bonferroni-corrected p value < 0.0001; Supplementary Data **3**)  Supplementary Data 3
Genes (9): ICAM1, CCNF, PLTP, CXCL6, CCN5, VEGFA, DSE, CNOT3, NIPSNAP1

Column: 41467_2019_13329_MOESM6_ESM.xlsx-Supplementary_Data_3-Unnamed_197
Caption: to Cluster A and Cluster C separately (Bonferroni-corrected p value < 0.0001; Supplementary Data **3**)  Supplementary Data 3
Genes (10): CNOT4, VEGFC, PPL, WSB1, SACS, CXCL9, MAT2A, NLN, CCNG1, ID4

Column: 41467_2019_13329_MOESM6_ESM.xlsx-Supplementary_Data_3-Unnamed_198
Caption: to Cluster A and Cluster C separately (Bonferroni-corrected p value < 0.0001; Supplementary Data **3**)  Supplementary Data 3
Genes (10): IGFBP2, XPNPEP1, MCM10, CXCR1, CCNH, CNOT6, NME2, GLIPR1, PRELP, VIM

Column: 41467_2019_13329_MOESM6_ESM.xlsx-Supplementary_Data_3-Unnamed_199
Caption: to Cluster A and Cluster C separately (Bonferroni-corrected p value < 0.0001; Supplementary Data **3**)  Supplementary Data 3
Genes (10): ZFP36, WIPF1, IGFBP3, MCM2, CCNT2, CXCR2, CXCL13, CNOT6L, PRR16, NME4

Column: 41467_2019_13329_MOESM6_ESM.xlsx-Supplementary_Data_3-Unnamed_200
Caption: to Cluster A and Cluster C separately (Bonferroni-corrected p value < 0.0001; Supplementary Data **3**)  Supplementary Data 3
Genes (10): FLRT2, PRRX1, ZNF292, CXCR3, MCM3, IGFBP4, CCT2, NONO, CNOT7, WNT5A

Column: 41467_2019_13329_MOESM6_ESM.xlsx-Supplementary_Data_3-Unnamed_201
Caption: to Cluster A and Cluster C separately (Bonferroni-corrected p value < 0.0001; Supplementary Data **3**)  Supplementary Data 3
Genes (8): IGFBP6, PTX3, CNOT8, NOP10, CXCR4, MCM4, PTGDS, CCT3

Column: 41467_2019_13329_MOESM6_ESM.xlsx-Supplementary_Data_3-Unnamed_202
Caption: to Cluster A and Cluster C separately (Bonferroni-corrected p value < 0.0001; Supplementary Data **3**)  Supplementary Data 3
Genes (8): IL17B, CNTRL, AKT3, CCT4, MCM5, NOP2, PTGFR, DNAAF6

Column: 41467_2019_13329_MOESM6_ESM.xlsx-Supplementary_Data_3-Unnamed_203
Caption: to Cluster A and Cluster C separately (Bonferroni-corrected p value < 0.0001; Supplementary Data **3**)  Supplementary Data 3
Genes (8): CYP1B1, PTGIS, IL17RD, CNTROB, CCT5, MCM6, COL6A2, NT5DC2

Column: 41467_2019_13329_MOESM6_ESM.xlsx-Supplementary_Data_3-Unnamed_204
Caption: to Cluster A and Cluster C separately (Bonferroni-corrected p value < 0.0001; Supplementary Data **3**)  Supplementary Data 3
Genes (8): DPYSL3, CRADD, PTPN13, CCT6A, NTHL1, MCM7, IL1B, CCN1

Column: 41467_2019_13329_MOESM6_ESM.xlsx-Supplementary_Data_3-Unnamed_205
Caption: to Cluster A and Cluster C separately (Bonferroni-corrected p value < 0.0001; Supplementary Data **3**)  Supplementary Data 3
Genes (8): NUDCD2, PTPRD, CCT7, CRLF3, MDN1, CDH11, IL24, DAB1

Column: 41467_2019_13329_MOESM6_ESM.xlsx-Supplementary_Data_3-Unnamed_206
Caption: to Cluster A and Cluster C separately (Bonferroni-corrected p value < 0.0001; Supplementary Data **3**)  Supplementary Data 3
Genes (8): CCT8, DAB2IP, PTPRG, CSNK1A1, NUP107, PDZRN3, IL6, MED14

Column: 41467_2019_13329_MOESM6_ESM.xlsx-Supplementary_Data_3-Unnamed_207
Caption: to Cluster A and Cluster C separately (Bonferroni-corrected p value < 0.0001; Supplementary Data **3**)  Supplementary Data 3
Genes (8): DAPK2, CD180, MFGE8, NUSAP1, ZEB2, IL6ST, PTX3, CSNK1D

Column: 41467_2019_13329_MOESM6_ESM.xlsx-Supplementary_Data_3-Unnamed_208
Caption: to Cluster A and Cluster C separately (Bonferroni-corrected p value < 0.0001; Supplementary Data **3**)  Supplementary Data 3
Genes (8): CSNK1E, IRX4, CCL2, MGST1, DBH, RCN3, CD19, ORC1

Column: 41467_2019_13329_MOESM6_ESM.xlsx-Supplementary_Data_3-Unnamed_209
Caption: to Cluster A and Cluster C separately (Bonferroni-corrected p value < 0.0001; Supplementary Data **3**)  Supplementary Data 3
Genes (8): CSNK2A1, DCC, OTX2, MAFB, RECK, MICB, ISM1, CD1A

Column: 41467_2019_13329_MOESM6_ESM.xlsx-Supplementary_Data_3-Unnamed_210
Caption: to Cluster A and Cluster C separately (Bonferroni-corrected p value < 0.0001; Supplementary Data **3**)  Supplementary Data 3
Genes (8): RERGL, DCDC2, CD1C, CSNK2A2, SFRP1, PA2G4, MIS18A, ITGA1

Column: 41467_2019_13329_MOESM6_ESM.xlsx-Supplementary_Data_3-Unnamed_211
Caption: to Cluster A and Cluster C separately (Bonferroni-corrected p value < 0.0001; Supplementary Data **3**)  Supplementary Data 3
Genes (7): ITGA6, RHOBTB3, SYNE3, PABPC1, DCHS1, MIS18BP1, CD22

Column: 41467_2019_13329_MOESM6_ESM.xlsx-Supplementary_Data_3-Unnamed_212
Caption: to Cluster A and Cluster C separately (Bonferroni-corrected p value < 0.0001; Supplementary Data **3**)  Supplementary Data 3
Genes (8): CD27, CTDNEP1, RNASE4, DCLK1, MRE11, MFAP4, PARP1, ITGA9

Column: 41467_2019_13329_MOESM6_ESM.xlsx-Supplementary_Data_3-Unnamed_213
Caption: to Cluster A and Cluster C separately (Bonferroni-corrected p value < 0.0001; Supplementary Data **3**)  Supplementary Data 3
Genes (8): MAF, MRS2, CD2AP, CTDP1, DCX, ITGB1, ROBO1, PCNA

Column: 41467_2019_13329_MOESM6_ESM.xlsx-Supplementary_Data_3-Unnamed_214
Caption: to Cluster A and Cluster C separately (Bonferroni-corrected p value < 0.0001; Supplementary Data **3**)  Supplementary Data 3
Genes (8): UCHL1, PDCD2, MSH2, DDIT4, ITGB4, CUL1, CD37, ROR1

Column: 41467_2019_13329_MOESM6_ESM.xlsx-Supplementary_Data_3-Unnamed_215
Caption: to Cluster A and Cluster C separately (Bonferroni-corrected p value < 0.0001; Supplementary Data **3**)  Supplementary Data 3
Genes (8): CD38, PDHA1, MSH6, DDR1, CUL2, TUBB6, ITM2A, S100A4

Column: 41467_2019_13329_MOESM6_ESM.xlsx-Supplementary_Data_3-Unnamed_216
Caption: to Cluster A and Cluster C separately (Bonferroni-corrected p value < 0.0001; Supplementary Data **3**)  Supplementary Data 3
Genes (8): CD40, MTA3, SRGN, JAG1, SCARA3, CUL3, DDX4, PDIA4

Column: 41467_2019_13329_MOESM6_ESM.xlsx-Supplementary_Data_3-Unnamed_217
Caption: to Cluster A and Cluster C separately (Bonferroni-corrected p value < 0.0001; Supplementary Data **3**)  Supplementary Data 3
Genes (8): JAM2, MTF2, CD47, DEPDC1B, HEG1, SCRN1, PDPN, CUL4A

Column: 41467_2019_13329_MOESM6_ESM.xlsx-Supplementary_Data_3-Unnamed_218
Caption: to Cluster A and Cluster C separately (Bonferroni-corrected p value < 0.0001; Supplementary Data **3**)  Supplementary Data 3
Genes (8): JAM3, SDC2, DGKZ, CUL5, KCNJ8, CD79A, PHB1, MTHFD1

Column: 41467_2019_13329_MOESM6_ESM.xlsx-Supplementary_Data_3-Unnamed_219
Caption: to Cluster A and Cluster C separately (Bonferroni-corrected p value < 0.0001; Supplementary Data **3**)  Supplementary Data 3
Genes (8): MTHFD2, CUL7, AKAP12, CD79B, PHC1, KANK4, DISC1, SEMA3C

Column: 41467_2019_13329_MOESM6_ESM.xlsx-Supplementary_Data_3-Unnamed_220
Caption: to Cluster A and Cluster C separately (Bonferroni-corrected p value < 0.0001; Supplementary Data **3**)  Supplementary Data 3
Genes (8): DBF4, EVI2A, CD96, KCNIP3, PHF5A, DIXDC1, MYO19, SERPINA3

Column: 41467_2019_13329_MOESM6_ESM.xlsx-Supplementary_Data_3-Unnamed_221
Caption: to Cluster A and Cluster C separately (Bonferroni-corrected p value < 0.0001; Supplementary Data **3**)  Supplementary Data 3
Genes (8): CDC123, DCLRE1A, NAA15, SERPINA5, COL14A1, KCNMA1, PIPOX, DMRT1

Column: 41467_2019_13329_MOESM6_ESM.xlsx-Supplementary_Data_3-Unnamed_222
Caption: to Cluster A and Cluster C separately (Bonferroni-corrected p value < 0.0001; Supplementary Data **3**)  Supplementary Data 3
Genes (8): DNAAF2, NANOG, DCTN1, PLK1, SERPINE2, AXL, CDC14A, KCNMB1

Column: 41467_2019_13329_MOESM6_ESM.xlsx-Supplementary_Data_3-Unnamed_223
Caption: to Cluster A and Cluster C separately (Bonferroni-corrected p value < 0.0001; Supplementary Data **3**)  Supplementary Data 3
Genes (8): PLK4, DNAH1, DCTN2, ICE2, ECM2, POGLUT2, CDC16, SERPINF1

Column: 41467_2019_13329_MOESM6_ESM.xlsx-Supplementary_Data_3-Unnamed_224
Caption: to Cluster A and Cluster C separately (Bonferroni-corrected p value < 0.0001; Supplementary Data **3**)  Supplementary Data 3
Genes (8): SETBP1, CDC20, DNAH11, FSTL1, POLD1, DCTN3, NASP, MTCL2

Column: 41467_2019_13329_MOESM6_ESM.xlsx-Supplementary_Data_3-Unnamed_225
Caption: to Cluster A and Cluster C separately (Bonferroni-corrected p value < 0.0001; Supplementary Data **3**)  Supplementary Data 3
Genes (8): KLHL42, DGKZ, POLE2, SFRP4, DNAH17, PLN, CDC23, NCAPG2

Column: 41467_2019_13329_MOESM6_ESM.xlsx-Supplementary_Data_3-Unnamed_226
Caption: to Cluster A and Cluster C separately (Bonferroni-corrected p value < 0.0001; Supplementary Data **3**)  Supplementary Data 3
Genes (8): DNAH2, NCAPH, SGCD, DHFR, CDC25A, POLR2F, MYL9, KLHL21

Column: 41467_2019_13329_MOESM6_ESM.xlsx-Supplementary_Data_3-Unnamed_227
Caption: to Cluster A and Cluster C separately (Bonferroni-corrected p value < 0.0001; Supplementary Data **3**)  Supplementary Data 3
Genes (8): OLFML3, DHFR, CDC25C, SGCE, POLR3K, NDUFAF4, DNAH3, KLHL29

Column: 41467_2019_13329_MOESM6_ESM.xlsx-Supplementary_Data_3-Unnamed_228
Caption: to Cluster A and Cluster C separately (Bonferroni-corrected p value < 0.0001; Supplementary Data **3**)  Supplementary Data 3
Genes (8): CDC27, DIS3L2, KRT14, NFE2L3, POP7, SHOX2, STON1, DNAH5

Column: 41467_2019_13329_MOESM6_ESM.xlsx-Supplementary_Data_3-Unnamed_229
Caption: to Cluster A and Cluster C separately (Bonferroni-corrected p value < 0.0001; Supplementary Data **3**)  Supplementary Data 3
Genes (8): CDC45, DLG1, SLC22A3, PPM1G, DNAH6, KRT16, NFYB, SLIT2

Column: 41467_2019_13329_MOESM6_ESM.xlsx-Supplementary_Data_3-Unnamed_230
Caption: to Cluster A and Cluster C separately (Bonferroni-corrected p value < 0.0001; Supplementary Data **3**)  Supplementary Data 3
Genes (8): DNAH7, PPP4C, NLGN4X, BICC1, CDC6, DLGAP5, SLC2A10, KRT5

Column: 41467_2019_13329_MOESM6_ESM.xlsx-Supplementary_Data_3-Unnamed_231
Caption: to Cluster A and Cluster C separately (Bonferroni-corrected p value < 0.0001; Supplementary Data **3**)  Supplementary Data 3
Genes (8): DNA2, DNAH8, NLN, SOBP, PRDX1, CDC7, SLC39A14, KRT75

Column: 41467_2019_13329_MOESM6_ESM.xlsx-Supplementary_Data_3-Unnamed_232
Caption: to Cluster A and Cluster C separately (Bonferroni-corrected p value < 0.0001; Supplementary Data **3**)  Supplementary Data 3
Genes (8): PRIM1, DNAI1, DNM2, NMU, CLIC4, LAG3, SLC5A3, CDH8

Column: 41467_2019_13329_MOESM6_ESM.xlsx-Supplementary_Data_3-Unnamed_233
Caption: to Cluster A and Cluster C separately (Bonferroni-corrected p value < 0.0001; Supplementary Data **3**)  Supplementary Data 3
Genes (8): NOC3L, LAMA1, CDK1, ENPP2, DNAJA1, PRIM2, DNMT3A, SLIT2

Column: 41467_2019_13329_MOESM6_ESM.xlsx-Supplementary_Data_3-Unnamed_234
Caption: to Cluster A and Cluster C separately (Bonferroni-corrected p value < 0.0001; Supplementary Data **3**)  Supplementary Data 3
Genes (8): DSCC1, NODAL, SLIT3, DNER, SAMSN1, PRMT1, LAMA3, CDK13

Column: 41467_2019_13329_MOESM6_ESM.xlsx-Supplementary_Data_3-Unnamed_235
Caption: to Cluster A and Cluster C separately (Bonferroni-corrected p value < 0.0001; Supplementary Data **3**)  Supplementary Data 3
Genes (8): PRMT3, TPM2, LAMB1, DOCK1, SOX9, CDK2, NOL11, DSN1

Column: 41467_2019_13329_MOESM6_ESM.xlsx-Supplementary_Data_3-Unnamed_236
Caption: to Cluster A and Cluster C separately (Bonferroni-corrected p value < 0.0001; Supplementary Data **3**)  Supplementary Data 3
Genes (8): SPOCK1, DYNC1H1, ASPN, NOLC1, PROM1, LAMB3, DOCK4, CDK4

Column: 41467_2019_13329_MOESM6_ESM.xlsx-Supplementary_Data_3-Unnamed_237
Caption: to Cluster A and Cluster C separately (Bonferroni-corrected p value < 0.0001; Supplementary Data **3**)  Supplementary Data 3
Genes (8): DYNC1I2, LAMC1, NOP16, DOCK8, CDK5R2, PRPS1, SPON2, COL6A1

Column: 41467_2019_13329_MOESM6_ESM.xlsx-Supplementary_Data_3-Unnamed_238
Caption: to Cluster A and Cluster C separately (Bonferroni-corrected p value < 0.0001; Supplementary Data **3**)  Supplementary Data 3
Genes (8): DOK2, DYNC1LI1, IGFBP5, NOP56, LBH, CDK7, SRPX, PSMA5

Column: 41467_2019_13329_MOESM6_ESM.xlsx-Supplementary_Data_3-Unnamed_239
Caption: to Cluster A and Cluster C separately (Bonferroni-corrected p value < 0.0001; Supplementary Data **3**)  Supplementary Data 3
Genes (8): MOXD1, NPM1, PSMA7, SSPN, LCA5, CDKN2C, DPCD, DYNLL1

Column: 41467_2019_13329_MOESM6_ESM.xlsx-Supplementary_Data_3-Unnamed_240
Caption: to Cluster A and Cluster C separately (Bonferroni-corrected p value < 0.0001; Supplementary Data **3**)  Supplementary Data 3
Genes (8): CDKN3, PSMB5, PALM2AKAP2, LCAT, DYNLT1, STEAP1, DPP4, NPM3

Column: 41467_2019_13329_MOESM6_ESM.xlsx-Supplementary_Data_3-Unnamed_241
Caption: to Cluster A and Cluster C separately (Bonferroni-corrected p value < 0.0001; Supplementary Data **3**)  Supplementary Data 3
Genes (8): NTHL1, CDT1, PSMB6, DYNLT3, SUSD5, SLC2A3, DRD1, LEP

Column: 41467_2019_13329_MOESM6_ESM.xlsx-Supplementary_Data_3-Unnamed_242
Caption: to Cluster A and Cluster C separately (Bonferroni-corrected p value < 0.0001; Supplementary Data **3**)  Supplementary Data 3
Genes (8): CDV3, DRD2, OLFML2B, PSMD14, E2F1, NTS, SVEP1, P3H1

Column: 41467_2019_13329_MOESM6_ESM.xlsx-Supplementary_Data_3-Unnamed_243
Caption: to Cluster A and Cluster C separately (Bonferroni-corrected p value < 0.0001; Supplementary Data **3**)  Supplementary Data 3
Genes (8): ANGPTL2, CDX2, TGFB2, NUDT1, P3H2, PSME3, DRGX, E2F4

Column: 41467_2019_13329_MOESM6_ESM.xlsx-Supplementary_Data_3-Unnamed_244
Caption: to Cluster A and Cluster C separately (Bonferroni-corrected p value < 0.0001; Supplementary Data **3**)  Supplementary Data 3
Genes (8): PUS1, CEBPG, E2F6, THBS2, NUDT15, LGALS1, PCOLCE, DST

Column: 41467_2019_13329_MOESM6_ESM.xlsx-Supplementary_Data_3-Unnamed_245
Caption: to Cluster A and Cluster C separately (Bonferroni-corrected p value < 0.0001; Supplementary Data **3**)  Supplementary Data 3
Genes (8): E2F7, COLEC12, DNAAF4, RAB34, LGALS7, TIMP1, CEBPZ, NUDT21

Column: 41467_2019_13329_MOESM6_ESM.xlsx-Supplementary_Data_3-Unnamed_246
Caption: to Cluster A and Cluster C separately (Bonferroni-corrected p value < 0.0001; Supplementary Data **3**)  Supplementary Data 3
Genes (8): EDN1, CENPA, TMED3, E2F8, CTSK, NUP107, RACGAP1, LGR6

Column: 41467_2019_13329_MOESM6_ESM.xlsx-Supplementary_Data_3-Unnamed_247
Caption: to Cluster A and Cluster C separately (Bonferroni-corrected p value < 0.0001; Supplementary Data **3**)  Supplementary Data 3
Genes (8): LHFPL6, NUP37, E4F1, TMEM176B, CENPC, TAGLN, RAD18, EDN2

Column: 41467_2019_13329_MOESM6_ESM.xlsx-Supplementary_Data_3-Unnamed_248
Caption: to Cluster A and Cluster C separately (Bonferroni-corrected p value < 0.0001; Supplementary Data **3**)  Supplementary Data 3
Genes (8): EIF4E, EDN3, RAD23B, CDH2, OAZ2, CENPE, LIFR, TMEM45A

Column: 41467_2019_13329_MOESM6_ESM.xlsx-Supplementary_Data_3-Unnamed_249
Caption: to Cluster A and Cluster C separately (Bonferroni-corrected p value < 0.0001; Supplementary Data **3**)  Supplementary Data 3
Genes (8): EIF4EBP1, TNC, CENPF, RCC1, LIMA1, EDNRB, IL10RA, OIP5

Column: 41467_2019_13329_MOESM6_ESM.xlsx-Supplementary_Data_3-Unnamed_250
Caption: to Cluster A and Cluster C separately (Bonferroni-corrected p value < 0.0001; Supplementary Data **3**)  Supplementary Data 3
Genes (8): CENPI, LIMS2, TNFAIP6, EMD, RCC2, EFHC1, C1orf54, OLFM1

Column: 41467_2019_13329_MOESM6_ESM.xlsx-Supplementary_Data_3-Unnamed_251
Caption: to Cluster A and Cluster C separately (Bonferroni-corrected p value < 0.0001; Supplementary Data **3**)  Supplementary Data 3
Genes (8): LMOD1, ORC1, EML1, CEP135, EFNA1, TNXB, RCN2, CEP170

Column: 41467_2019_13329_MOESM6_ESM.xlsx-Supplementary_Data_3-Unnamed_252
Caption: to Cluster A and Cluster C separately (Bonferroni-corrected p value < 0.0001; Supplementary Data **3**)  Supplementary Data 3
Genes (8): ADGRL1, EML4, EFNB1, TNS1, TRO, RFC3, CEP57, PAICS

Column: 41467_2019_13329_MOESM6_ESM.xlsx-Supplementary_Data_3-Unnamed_253
Caption: to Cluster A and Cluster C separately (Bonferroni-corrected p value < 0.0001; Supplementary Data **3**)  Supplementary Data 3
Genes (8): TSPAN8, ENSA, CEP68, LRCH2, PAK1, EFNB2, CLEC2B, RNPS1

Column: 41467_2019_13329_MOESM6_ESM.xlsx-Supplementary_Data_3-Unnamed_254
Caption: to Cluster A and Cluster C separately (Bonferroni-corrected p value < 0.0001; Supplementary Data **3**)  Supplementary Data 3
Genes (8): LRP1, EP300, CETN3, EGFR, TWIST1, RPA2, JAM3, PAK1IP1
